Paper: PMC3369202
Source: Rummagene, which extracts columns of genes from supplementary tables. Genes are given as human symbols even where the study used another organism, and not in the table's order.

Column: 1743-8977-9-7.nxml--Unnamed_0
Caption: The mRNA levels according to exposure and time after exposure are given in Table **2**  Mean ± SEM of gene expression (mRNA levels per 106 18 S mRNA) and the geometric mean ± SEM of adhesion molecule expression by FACS analysis in peripheral blood mononuclear cells (PBMCs) at four times after each of the three exposure scenariosGene expressionCCL2ITGALTNFIL6IL8HMOX1OGG1Adhesion moleculesICAM1L-Selectin
Genes (8): IL6, CXCL8, OGG1, TNF, ITGAL, ICAM1, HMOX1, CCL2
